Paper: PMC9200067
Source: Rummagene, which extracts columns of genes from supplementary tables. Genes are given as human symbols even where the study used another organism, and not in the table's order.

Column: CTS-15-1417-s001.docx-0-Transporter
Caption: relevant transporters (P‐gp, 12 BCRP, MRPs, OATPs, and OCTs) this model is valid (Table **S1**)  Supplementary Material S1  Click here for additional data file
Genes (5): ABCC4, SLCO2B1, SLCO1A2, ABCG2, SLC22A8
